Source: Rummagene, which extracts columns of genes from supplementary tables. Genes are given as human symbols even where the study used another organism, and not in the table's order.

Genes (180): ABT1, ACOX1, ACTR3, ADISSP, AGPAT1, AKR1A1, ANKLE2, ANXA5, APEX1, ARHGDIA, ARL1, ASF1B, ATG13, ATP2C1, ATP6V0D1, BCL2L13, BEX2, C11orf24, C11orf58, C5orf15, CAP1, CCZ1B, CDC20, CDT1, CHCHD4, CHCHD7, CHEK2, CIRBP, CMAS, COL2A1, COQ7, CSRP2, CTU2, CUL4A, DAXX, DCAF15, DCTD, DEPDC1B, DFFA, DGUOK, DNAAF5, DPAGT1, DPM2, DUSP3, DXO, EEF1D, EIF2S1, EIF3L, EIF4EBP2, EIF5A, ELOA, EPS15, FBRSL1, FLAD1, FLII, FSTL1, FTSJ1, FXN, FXR1, FYN, FYTTD1, GADD45GIP1, GAL, GCLM, GNPNAT1, GOLGA7, GOSR1, GPN2, HDAC3, HDGF, HIBCH, HIRIP3, HMGN2, HMGXB3, HMOX1, HNRNPD, IMP4, IMPA1, INTS14, ISCU, KMT5A, KNSTRN, LCMT1, LRPPRC, MAPRE1, MCCC2, MDC1, MDH2, MED15, METTL2A, MICALL1, MLEC, MLF2, MLLT1, MORF4L2, MOV10, MPI, MRPL10, MRPL28, MRPL35, MRPL37, MRPL54, MSMO1, MT2A, MYBL2, NAA38, NCBP1, NOL8, NOSIP, NPTN, OSGEP, PAK1IP1, PAQR3, PCGF2, PCGF5, PCNP, PDZD11, PGLS, PIAS1, PLAT, PLS3, PMPCB, PPP1R11, PRDX3, PTPRU, PUSL1, QKI, RAB11B, RAB6A, RAD23A, RANBP9, RBM17, REEP4, RHEB, RIOX2, RNF185, RNF41, RPS18, RPS4X, S100PBP, SAMHD1, SEPTIN11, SERP1, SF1, SFXN1, SH3GL1, SLC25A11, SLC7A1, SMIM30, SNAP23, SSR2, STK24, STX4, STX7, STYXL1, SUPT16H, TFDP1, TINF2, TIPRL, TMEM109, TMEM183A, TOMM34, TOPBP1, TPGS2, TRAF4, TTL, TUBB6, UBE2T, VAT1, WASF2, WDR45B, WDR5, WDR70, XPNPEP1, YARS1, YIF1A, YWHAE, ZC3H14, ZDHHC18, ZPR1
Column: ncomms9430-s3.xlsx-shGP-Seed_sequence_2-7_of_guide_or_passenger_strand_of_shGP_was_used_for_target_sites_prediction_in_the_3_UTR_of_mRNA
Caption: Supplementary Data 2Predicted off-target sites of down-regulated genes in the cells transfected with shGP, shGP-LC and saiGP-RZ

Genes (187): ACBD3, ACOT7, ACOX1, ACTR1A, AGPAT1, AIFM1, AMFR, ARL1, ARL6IP5, ATP2C1, ATP5PB, AURKA, BNIP3, BUD23, BZW1, C11orf58, CACUL1, CCND2, CCNG2, CCNJ, CDC123, CENPH, CEP44, CHEK2, CIRBP, CISD2, CMAS, COQ3, CTPS1, CYFIP2, DAZAP2, DCTD, DDA1, DDIT4, DNAJC17, DNAJC7, DPAGT1, DTYMK, DYNC1LI1, DYNC2LI1, E2F5, ECT2, EEF1A1, EEF1D, EGLN1, EIF2S1, EIF3H, ERLIN2, EXOC5, FBL, FBXL5, FCF1, FERMT2, FH, FLAD1, FSAF1, FUCA1, FXN, GAL, GCLM, GET1, GNPNAT1, GOLPH3, GOSR1, GOT2, GPN2, GSR, GSTO1, H2AZ1, HBS1L, HIRIP3, HMOX1, HNRNPD, ID2, IFT57, IMP4, INSIG1, ITGB1, ITPRID2, KCTD10, KDM4A, KDM5A, KDSR, KHDRBS1, KHDRBS3, KMT5A, KNSTRN, KPNA3, LCMT1, LRPPRC, LUC7L, MALSU1, MCM5, MCMBP, MCUR1, MECR, MICALL1, MKKS, MKS1, MOCS2, MRPL51, MRPS30, MRS2, MSMO1, MZT1, NCAPG, NCOA4, NPLOC4, NSMCE1, NUF2, NUP37, OAZ1, OCRL, OSGEP, PARP1, PCNP, PEX2, PHF6, PIR, PLAT, PMPCB, POLR1B, POLR1H, PPIL4, PPP4R3A, PRDX3, PRDX4, PRPF31, PSMB1, PSMB4, PTK7, QDPR, QKI, RAB21, RAI14, RANBP9, REEP2, RER1, RNF11, RNF121, RNF2, SAMHD1, SDHC, SEC63, SELENOM, SELENOW, SEPHS1, SEPHS2, SERP1, SETD5, SF1, SLU7, SMIM15, SNCA, SNX12, SRI, SRPRB, SSR2, STARD3NL, SUDS3, TAF11, TASOR, THYN1, TINF2, TMEM183A, TOX4, TPGS2, TSC22D1, TSLIG3B, TSN, TXNDC17, UBA2, UQCR10, UQCRB, UROS, UTP15, UTP3, VDAC3, WDR11, WDR12, XPOT, YIF1A, YWHAE, YWHAQ, ZC3H14, ZFAND6, ZPR1
Column: ncomms9430-s3.xlsx-shGP-LC-Seed_sequence_2-7_of_guide_or_passenger_strand_of_shGP_was_used_for_target_sites_prediction_in_the_3_UTR_of_mRNA
Caption: Supplementary Data 2Predicted off-target sites of down-regulated genes in the cells transfected with shGP, shGP-LC and saiGP-RZ

Genes (100): ACOT7, ACOX1, ACTR1A, AGPAT1, AIFM1, AMFR, ANAPC5, ATF1, BAD, C11orf24, C11orf58, CDC123, CDCA3, CDK5RAP1, CDT1, CHCHD7, CIZ1, CMSS1, COMMD2, COMMD9, COQ7, CTPS1, DAZAP2, DBNDD1, DCAF15, DCTD, DTYMK, DXO, E2F5, EEF1D, EIF2B1, ENTR1, FAM120AOS, FBRSL1, FERMT2, FLAD1, FSTL1, FXN, FYN, GCLM, GLUL, GMPPA, GOLGA7, GPN2, H2AZ1, HIRIP3, IMP4, ITPRID2, KCTD10, KDSR, KHDRBS3, KMT5A, MCM5, MDH2, MICALL1, MLF2, NAA38, NPLOC4, OAZ1, OCEL1, OSGEP, PAXBP1, PCGF2, PCGF5, PCNP, PDCD6IP, PEX2, PKIG, PLAT, PLEKHO1, PLK1, PPME1, PPP4R3A, PRKD3, PRPF31, PTK7, QKI, RANBP9, RBM17, RNF11, RPP25, SERP1, SETD5, SF1, SLC25A11, SLTM, SLU7, SMIM15, SNAP23, SNRPF, TIMM17B, TMEM183A, TOX4, TSN, TSPAN4, VDAC3, XPNPEP1, YWHAQ, ZC3H14, ZPR1
Column: ncomms9430-s3.xlsx-saiGP-RZ-Seed_sequence_2-7_of_guide_or_passenger_strand_of_shGP_was_used_for_target_sites_prediction_in_the_3_UTR_of_mRNA
Caption: Supplementary Data 2Predicted off-target sites of down-regulated genes in the cells transfected with shGP, shGP-LC and saiGP-RZ

Paper: PMC4633630
